Paper: PMC5349981
Source: Rummagene, which extracts columns of genes from supplementary tables. Genes are given as human symbols even where the study used another organism, and not in the table's order.

Column: oncotarget-07-87194-s002.docx-0-Gene_Symbol
Caption: down-regulation are listed in Table 2. The full list of DEGs is shown in **Supplementary Table S2**
Genes (109): SHTN1, RAB3A, RPL17-C18orf32, EGR1, HLA-DRB5, PPP2R3B, ZDHHC19, SRGAP2C, KIFC3, CKMT2, ATP9A, APOL6, PLEKHA8, NFXL1, RPL7, DDAH2, PARP14, CD177, ASB9, SEMA3B, MYOM2, IFI44, AURKB, RSAD2, CLASP2, NR4A2, AGAP4, HAMP, GGT1, A1BG, CDK5RAP2, PTBP2, USP40, SPDYC, EXOSC4, SYTL2, PPP2R2B, ENTPD2, SEMA7A, ZNF282, ZNF84, LTF, G0S2, RETN, CEACAM8, LYNX1, SLC1A3, PFKFB3, DDIT4, UPP1, IL4R, PPIL3, VPS50, CYSTM1, CACFD1, DAAM1, XAF1, SCFD1, SERINC2, TRIQK, SPATA24, G3BP2, KLRD1, CACNG6, HERC5, ARHGEF17, SIGLEC1, SESN2, GALNT14, ECHDC3, CSRNP1, VPS13A, DBF4, CERS4, EVI5, PLB1, SMN1, GBP1, INSC, ASB2, LAMP3, ING2, PRSS36, RPS26, GPHRA, FES, ABTB2, KIF3C, MYO10, UQCC4, RPL21, IFI44L, CACNB3, RIF1, DYSF, OXER1, TESC, TBXA2R, EGR2, GADD45G, SLC51A, PLEKHA1, TBC1D30, ZNF385D, HSD3B7, METTL8, PTP4A3, DST, GOLGA8N

Column: oncotarget-07-87194-s004.docx-0-Gene_Symbol
Caption: down-regulation are listed in Table 3. The full list of DEGs is shown in **Supplementary Table S4**
Genes (224): FFAR3, C1QB, IFIH1, CD300E, KIFC3, CTSL, APOBEC3B, FSTL4, GALM, CEACAM8, HSD3B7, USP18, SLC29A1, IGFBP3, PF4V1, CDK5RAP2, PRSS21, MAFB, SIRAL2, ASB2, HBA1, HBD, SLC1A3, PCYT1B, TRIM9, MAST4, FGF13, MTA3, ALDH1A2, RETN, HERC5, ACOT11, OAS2, RAP1GAP, ZNF385D, MFAP3, ACSF2, SIGLEC8, TMEM150B, SERPING1, SRGAP2C, FAM153A, GPRASP1, PRSS33, LTF, CYP27A1, DISP1, MS4A7, RBIS, ADGRA2, EPSTI1, NPIPB5, ATP9A, ORM1, MROH6, ASIC3, CDH26, CEP57, RHOBTB1, TEKT2, ASGR2, IDNK, MYOF, BPI, RPS26, SDC4, SYT11, RMI2, MX2, ROBO3, CEACAM6, DEFA4, ZNF561, GGT1, CXCL5, NHEJ1, ADGRE1, MGST1, MXRA8, PLB1, SAP30, FZD1, IL34, IFI44L, DEFA3, CD177, CD36, ELOVL6, RPH3A, PTGS2, TDRD9, S1PR3, KCNH2, SEMA7A, PPP2R3B, UBXN8, PMEL, CEBPE, GALNT14, TRIM74, RSAD2, GIPR, CERCAM, NDUFAF7, RIC3, DDX11, SLC51A, MYO10, EFCAB12, GALNT2, RTP4, PI3, OTOF, AP1M2, ZNF345, CLC, CYP4F12, AZU1, THBS4, MRTFB, TRANK1, BTRC, MITF, TMEM119, SIGLEC1, VSIG4, ADARB2, SOFU1, E2F1, PODXL2, HMGCS1, SLC37A3, MNAT1, EGF, NR3C2, OAS1, PAQR6, AKR1C3, DLG1, SMPD3, PLCH2, PAX8, HLA-DRB5, IL3RA, MSC, PPP2R2B, PTK7, AFAP1, SMTNL1, CA1, LTBP3, CYSTM1, MLLT10, HS2ST1, NHSL3, CXCL1, PNMA3, ALS2CL, RUMY2, SEMA6C, EMP1, TGFB1I1, OASL, FCRL1, PHLDA2, TMEM158, MPO, ADTRP, CXCL8, XCR1, BCAP29, IFI6, PFKFB2, RCN1, THEM4, PCBP3, HBG2, UGCG, SNCA, BATF2, RNASE1, ZFHX3, HPGD, EXOC3L1, L3MBTL1, SPNS3, TRIM58, SLC22A1, OFD1, MT1E, GATA1, ELANE, COX6B2, OAS3, MFGE8, LY6E, VSTM1, CMPK2, SHTN1, FOLR3, NID1, RNF212, ARHGEF17, CASP5, IFI44, RIN2, ISG15, SELENBP1, PTGDR2, ADCY3, IL4R, OVGP1, CD248, ALOX15, NR4A2, ID1, KCNC4, NAIP, BIK, ALAS2, CADM4, ZDHHC19, VNN1, IGF2BP2

Column: oncotarget-07-87194.nxml--Gene_Symbol
Caption: performed using SYBR® FAST qPCR Kits (KAPA bio, Boston, MA, USA) on the LightCycler **4**  The primer list of genesAURKBCD177ZDHHC19SMN1CKMT1CEACAM8PPP2R2BISG15ALAS2BTRC
Genes (29): ZDHHC19, HBD, PHLDA2, ATP9A, THBS4, ELOVL6, COX6B2, RMI2, SLC1A3, IL34, HPGD, CD177, CA1, HBG2, CEACAM6, SELENBP1, MPO, ADARB2, CEACAM8, XCR1, ID1, FGF13, ELANE, ALAS2, TEKT2, DEFA4, TDRD9, BTRC, DISP1

Column: oncotarget-07-87194.nxml--Genes
Caption: performed using SYBR® FAST qPCR Kits (KAPA bio, Boston, MA, USA) on the LightCycler **4**  The primer list of genesAURKBCD177ZDHHC19SMN1CKMT1CEACAM8PPP2R2BISG15ALAS2BTRC
Genes (9): ISG15, CD177, ZDHHC19, PPP2R2B, ALAS2, BTRC, AURKB, CEACAM8, SMN1
